Paper: PMC9248864
Gene lists read by software from the paper's tables and supplementary files (Rummagene). Names were converted to human gene symbols, whatever the organism studied; row order is not kept.

Column: Table_2.xlsx-Present_in_all_All_norm_100-Supplmental_Table_2_-_List_of_genes_present_in_all_early_stage_HCC_samples
Caption: all 20 housekeeping genes, while <1% (5/780) of panel genes were completely absent ( **Supplemental Table 2**)  Click here for additional data file
Genes (447): TERF2IP STING1 PIK3CB VEGFB SDC1 OAZ1 NRDE2 IRF4 SMC3 GMPS HLA-E ARID1B LYN CCS IDH1 TEAD1 FZD1 ARID4A TBC1D10B EHHADH PDGFRA LAMC1 ATF7IP APC NFKB1 KAT2B SAV1 JAG1 PTEN MX1 ATXN7 JAK2 NCOA2 YAP1 ITGA5 IRF1 CDK4 RUVBL1 ZMYM2 HMOX1 NSD1 COL6A2 VEGFA TGFB3 IQGAP1 CD163 BMPR2 GSK3B AIMP2 SERPINE1 CDK12 TPD52 STAT3 ITGAX MDM2 MRPL19 SOD1 NOTCH3 IL27RA SOS1 RPTOR IGFBP3 PARD3 FOS BAD TLK2 CLOCK PTPN6 RUNX1 TAP2 TFRC HIF1A CD84 PIK3CA VWF EPC1 BYSL RFC2 CD53 OSMR SMAD7 CD4 CPT2 AKT2 EPAS1 KDM3B SIRPA UGDH DOCK2 CRK CXXC5 RB1CC1 GPT ASH1L TYROBP G6PD ERBB2 LAMTOR2 PRKACA PRDX2 LTBR IFNAR2 ATF4 UCHL5 CYBB ATF2 TAP1 RPA3 ITGAL ATG2B ELOVL5 ABCC4 MYD88 MAPK8 LAMA2 MLH1 BRAF KEAP1 HDAC1 IKBKG GSTM4 MAFG HMGA1 P4HB DKC1 CCL5 COP1 WWTR1 PIK3R4 MGA IGF1R MAPK14 PRDX1 CREBBP PGK1 CDKN1A IL4R FBLIM1 HLA-B TGFBR2 SQSTM1 PUM1 SDHA THBS2 ERBB3 ENTPD1 BCAP31 CCNB1 MAPK3 COL4A1 ROCK2 CCND1 STK4 NME1 CD14 PCNA ERN1 HUWE1 TOX4 CTNNA1 IL7R KAT6A GABARAP WASF2 C3AR1 SNAI2 TLR4 NDUFA2 ESR1 LAMTOR4 NKG7 AXL ABI1 MAP3K7 PAK2 CCL2 LAMB1 IRF7 MAML2 RELB WEE1 MCL1 GRB7 SLPI PDLIM5 ATM PGF TUBG1 HLA-DRB1 PARVA SNAI1 STK3 FGFR3 JAK1 CFLAR KMT2D GLUL RICTOR PDPK1 IFNAR1 TNFSF14 IL6ST ITGA1 VEGFC PDGFRB POLR2A BAX TRAF6 HLA-A SH3PXD2A RRM2 PHB1 VCP B2M TIMELESS PSMB10 NDUFB1 LTB CD34 CDK6 SUPT16H SORD DOCK1 DNMT1 FGFR2 SKIL PFKP PDK1 TMUB2 ESRP2 RASA1 HGF AKT1S1 SMO COX5B NFE2L2 FMOD ALDOA ITGAV ATRX NRAS CD44 EIF2AK3 ATG101 HRAS CTNND1 STAT1 RAF1 PLCG2 ATR SQLE PRDX6 ACKR2 SKP2 SF3A1 CCL4 MTHFD2 THBS1 BRMS1 ATOX1 PPAN EIF4EBP1 CHMP2A MTOR FRMD6 HSPB1 UBB PSMB7 NFATC2 GPX1 PA2G4 RFC3 SSRP1 CDK2 FBLN2 PARP1 ERCC3 B4GALT1 SPINT2 SLC1A5 GNAI3 CCL21 PFKFB3 ARID4B TJP1 LATS1 LRRC32 KMT2A LCN2 TET2 TRRAP TGM2 MAPK1 GUSB PKM PSMC4 EGFR BMPR1A KDM5A TFDP1 ACKR3 SOCS3 RNF111 CMKLR1 IRF3 STAT4 SREBF1 OAS2 HCK LIG1 MNDA PIK3R1 CSF2RA IDH2 OAS1 ZEB1 RB1 CASP3 DCN MYBL2 ACSL3 ABL1 RBX1 CDH5 MYL9 CD47 JUN TP53 BHLHE40 AR IFNGR2 ARID2 MSH2 CCL19 TRAF1 CHD8 MAP2K2 ADM CXCL10 TXNRD2 TAPBP COL6A3 TXN RBBP5 ITGB5 CD40 IL10RA IL2RB MET NF1 CTNNB1 DICER1 IL15RA CSF1R KPNA2 WWC1 CDH1 SETD2 DNAJC14 FZD4 CREB1 TBP NCK1 POLE STAG2 GPNMB ADH1A MAP2K1 SLIT2 STIP1 CD68 NT5E PBRM1 OAS3 NFKB2 HLA-C REL KAT6B MCM4 KRAS SRM PSMB9 TEAD2 STK11IP TPI1 GSR FASTKD4 AGO4 EIF4G1 MYC MAP3K14 BCL2L1 SIN3A SMS DUSP6 ITPR1 SF3B1 ITGB1 TMPRSS2 XBP1 TNS1 ITGB2 GLUD2 AKT3 JUP LTBP1 AKT1 CACYBP HSD11B1 TNFAIP3 TGFB1 CD300A CEACAM1 MLST8 EP300 ATG4B CXCR4 ROCK1 RRAGC GLUD1 ABCF1 FBN1 LY96 TXN2 ARID1A PRKCA CCNK FOXP1 CYFIP1 NCOR1 ARG1 LAMTOR1 CAV1 ERO1A CHUK JMJD1C ICAM1 AGO2 FSTL1 PIK3R2 COL4A2 KDM6A COL6A1 FLT4 CD276 LDHA INHBA

Column: Table_3.xlsx-Sheet1-Supplemental_Table_3_Top_25_genes_expressed_in_viable_explant_HCC
Caption: in core themes of tumor-promoting inflammation, avoiding immune destruction, or deregulating cellular energetics ( **Supplemental Table 3**)  Click here for additional data file
Genes (25): DCN ADH1A SQSTM1 HSD11B1 THBS1 ARG1 HLA-DRB1 P4HB IL6ST ITGB1 HLA-C GPX1 PRDX1 XBP1 TXN HLA-E B2M HSPB1 TPI1 GLUD1 PRDX6 SDC1 HLA-A GLUL HLA-B
